Paper: PMC10042870
Source: Rummagene, which extracts columns of genes from supplementary tables. Genes are given as human symbols even where the study used another organism, and not in the table's order.

Column: 41598_2023_31724_MOESM1_ESM.docx-4-Gene; 41598_2023_31724_MOESM1_ESM.docx-5-Gene
Caption: lateral water bowl than at to the left and right water bowl (P < 0.00**1**)  Supplementary Information
Genes (6): OPRK1 CNR2 CNR1 OPRM1 OPRL1 OPRD1

Column: 41598_2023_31724_MOESM1_ESM.docx-8-Gene
Caption: lateral water bowl than at to the left and right water bowl (P < 0.00**1**)  Supplementary Information
Genes (7): HPRT1 GPR55 GNAT3 PPIA CNR1 TAS1R2 EMD

Column: 41598_2023_31724_MOESM1_ESM.docx-9-Gene
Caption: lateral water bowl than at to the left and right water bowl (P < 0.00**1**)  Supplementary Information
Genes (7): CNR1 OPRL1 HMBS OPRD1 OPRK1 CNR2 OPRM1
